Paper: PMC13171466
Gene lists read by software from the paper's tables and supplementary files (Rummagene). Names were converted to human gene symbols, whatever the organism studied; row order is not kept.

Column: ACEL-25-e70544-s001.xlsx-Supplementary_table_6-Unnamed_1
Genes (469): ABCA2 ACAP3 ACTB ACVR1C ADAMTS16 ADAMTS3 ADAP1 ADGRB1 ADGRB2 ADGRL3 AGBL1 AMDHD2 ARHGAP10 ARHGDIA ARHGDIG ARL6IP1 ARSD ART3 ASPH ASPNAT ASTN2 ATP5F1D ATP5F1E ATP5MC3 ATP5MF ATP5MJ ATP5MK ATP5PF ATP6V0C ATP6V1B2 ATP6V1F B3GALT2 B4GALNT4 BBLN BEX1 BEX2 BEX3 BEX5 BICC1 BIN1 BRK1 BRSK2 BSG BTBD9 C1QTNF4 CA10 CA4 CACNA1E CACNA2D1 CACNB2 CACNG3 CADM2 CALM1 CALM3 CAMK2B CAMK2N1 CAMK4 CBARP CBLN2 CCDC144A CCDC85B CCDC88C CCK CDC34 CDC50A CDH12 CDH13 CDH18 CDH22 CDH7 CDH9 CDK5R1 CDK5R2 CEND1 CHD5 CHGA CHKA CHRM2 CHRM3 CKB CLCN7 CLSTN2 CLU CNGB1 CNR1 CNRIP1 CNTN4 CNTN5 CNTNAP4 COBLL1 COL12A1 COL27A1 COX6A1 COX6B1 COX7A2 COX7C COXFA4 CPNE4 CPNE8 CRIP2 CRLF1 CSMD1 CTBP1 CTSD CTXN1 CUX2 CXXC4 CXXC5 CYCS CYP46A1 DAB1 DCC DDX24 DGKB DIAPH2 DIRAS1 DIRAS2 DLGAP1 DLGAP2 DOC2A DOCK2 DOK6 DPP10 DPP7 DRC2 DTNB DYNLL1 DYNLRB1 ECE2 EEF1A1 EEF1A2 EEF1G EFHD2 EFR3B EIF1AX EIF4A2 ENC1 EPB41L2 EPHA6 ETV1 FAIM2 FAM163A FASN FAT4 FAU FBXW5 FGF1 FIS1 FKBP8 FLNA FNBP1L FOXP2 FREM3 FSCN1 FSTL5 FTH1 FTL FXYD7 FZD3 GABARAP GABARAPL1 GABARAPL2 GABRA1 GABRA2 GABRB2 GABRB3 GABRD GABRG1 GABRG2 GALNT18 GALNTL6 GAPDH GAREM1 GDI1 GLIS3 GLRA3 GLS GNAL GNB2 GNG2 GNG3 GP1BB GPC1 GPC6 GPX4 GREB1L GREM2 GRIA2 GRIA4 GRID2 GRIN1 GRIN2B GRINA GRK2 GRM3 GULP1 HAGHL HINT1 HOMER1 HOPX HPCAL1 HS3ST2 HS3ST4 HS6ST3 HSP90AA1 HSP90AB1 HSPA8 ICAM5 IDS IL1RAPL1 IL1RAPL2 INF2 INHBA INSYN2B INTS1 IPCEF1 IRAG2 ITGA9 ITM2B ITPR2 JUND KAZN KCNC3 KCNF1 KCNMB2 KCNN2 KCNN3 KCNQ2 KDM5D KHDRBS3 KIAA2012 KIF1A KIF26B KIFC2 KIRREL3 KLC2 KLHL5 LAMB1 LAMP5 LDHA LDHB LENG8 LIME1 LIPC LRP1B LRRN3 LRRTM4 LY6H LZTS1 MAN1A1 MAN1C1 MAP1LC3A MAP3K5 MAPK4 MARCKS MDGA1 MDGA2 MDH1 MED12L MEIS2 MGLL MGST3 MIB2 MICALL2 MIF MLLT11 MMP17 MN1 MRPL41 MTPN MVD NACA NAP1L2 NAP1L3 NAPB NDRG4 NDST3 NDUFA1 NDUFA13 NDUFB8 NECAB1 NECTIN3 NEDD8 NEUROD6 NFIB NGRN NICOL1 NLGN4Y NPDC1 NPTN NPTX1 NRGN NSMF NTM NTN4 NTRK3 PALMD PAMR1 PARK7 PCDH8 PCLO PCP4 PCSK1 PCSK1N PCSK6 PDE7B PDE8B PDGFD PDP1 PDZD2 PDZRN4 PEBP1 PEG3 PFKL PGRMC1 PHLDB2 PHYHIP PKD1 PKD2L1 PLCH2 PLCXD3 PLEKHA5 PNMA2 POLR2J3 POU6F2 PPDPF PPFIA2 PPIA PPP1R37 PPP1R9B PPP2R1A PPP4R4 PRAG1 PRKAR1B PRKCA PRNP PSAP PTCHD4 PTH2R PTK7 PTMA RAB11B RAB3A RABAC1 RASGRF2 RASSF4 RCAN2 RFX3 RFX4 RGS6 RHBDL1 RHOT2 RHPN1 RIMBP2 RIN1 RNASEK RNF11 RNF208 ROBO1 RORA RORB RTN3 RTN4R RXFP1 SAP18 SATB1 SCG3 SCG5 SDK1 SELENOW SEMA3C SERF2 SERINC1 SERPINE2 SGTA SH3RF2 SIPA1L1 SLC17A7 SLC22A17 SLC24A2 SLC24A4 SLC25A22 SLC25A29 SLC35F1 SLC4A4 SLC4A7 SLC9A6 SLCO2A1 SLIT3 SMAD3 SNCB SNRNP70 SNRPN SNTB2 SNTG1 SOD1 SPARCL1 SPDYE2 SPOCK1 SPON2 SRP14 ST8SIA1 STMN1 STMN2 STRIP2 STXBP5 STXBP6 SUMO2 SYN2 SYN3 SYT1 TAFA1 TANC2 TBL1X TBR1 TCEAL7 TDO2 TESPA1 THSD7A TLK1 TLL1 TMEM108 TMEM132B TMEM160 TMEM178B TMEM259 TMEM59L TMEM65 TMSB10 TMSB4X TMTC2 TNFRSF25 TOLLIP TOMM20 TOX TPI1 TPPP TRERF1 TRMT9B TSHZ2 TSPAN7 TSPYL1 TSPYL4 TTC6 TUBA1A TUBA1B TUBB2A TUBB3 UBB UBE2QL1 UBL5 UQCR10 UQCRH USP11 USP22 USP9Y UST UTY VAMP2 VGF VSTM2B VWC2L YJEFN3 YPEL3 YWHAG ZFAND5 ZFPM2 ZNF608 ZNF804A

Column: ACEL-25-e70544-s001.xlsx-Supplementary_table_6-Unnamed_3
Genes (663): AASDHPPT ABCC9 ACOT11 ACTB ACTG1 ACVR1C ADAMTS3 ADCY1 ADCYAP1 ADGRF5 AGAP3 AGBL1 AGBL4 ALCAM ALDH1A1 AMPD2 ANK1 ANO2 AP2M1 APLP1 ARF1 ARF3 ARFGEF3 ARHGAP10 ARHGAP15 ARHGAP26 ARHGAP29 ARHGEF25 ARL17B ARL4A ARL6IP1 ARL6IP5 ARPP19 ARSJ ART3 ASPH ASPNAT ASTN2 ATN1 ATP1B1 ATP1B2 ATP6V0C ATP6V1B2 ATP6V1G2 ATP8B1 ATXN1 BACH2 BAIAP2 BARD1 BCAR3 BEX1 BICC1 BLCAP BMPER BRINP2 BSG BTBD9 C1QL2 C1orf115 C5orf24 CA10 CABP1 CACNA1A CACNA2D3 CACNB2 CACNB4 CACNG3 CALM1 CALM2 CALM3 CALY CAMK2B CAMK2N1 CAMKV CAT CBLN2 CCBE1 CCDC144A CCDC68 CCDC88C CCK CCNYL1 CCSER1 CDH12 CDH22 CDH7 CDH9 CDHR3 CDIP1 CDK14 CDK18 CDK5R1 CEBPB CELF4 CEMIP2 CEND1 CFAP46 CFL1 CHKA CHN1 CHRM2 CHRM3 CHST9 CIT CKB CLIP3 CLMP CLSTN2 CLU CNGB1 CNIH3 CNRIP1 CNTN5 CNTNAP2 CNTNAP4 COBLL1 COL11A1 COL12A1 COL24A1 COL26A1 COL4A2 CPNE4 CPNE9 CRACD CRACDL CREG2 CRLF1 CTNNA2 CTNND1 CTNND2 CTSD CTXN1 CUX2 CXXC4 CXXC5 CYP1B1 DAB1 DAPK1 DAPK2 DCC DCLK1 DDN DENND2B DGKB DIAPH2 DKK3 DLC1 DLG4 DLG5 DLGAP1 DLGAP2 DNAJB2 DNAJC1 DNAJC5G DPP10 DPY19L1 DTNB DYNLL1 DYNLL2 EDIL3 EEF1A1 EEF1A2 EFHD2 EID1 EIF1 EIF1AX EIF4A2 ELAVL2 ELAVL4 ELK1 ELOVL5 EMB EML1 EML6 ENC1 ENO2 ENTREP2 EPB41L3 EPHA3 EPHA6 EPHX4 ERC2 ETV1 EXPH5 EXT1 FAIM2 FAM13C FAM163A FAM217B FAM53B FARP1 FAT1 FAT3 FBXL16 FCHSD2 FGFR1 FGFR2 FHIT FHOD3 FILIP1L FKBP8 FMN1 FNBP1L FNDC3B FOXP1 FOXP2 FRMD3 FSHR FSTL4 FSTL5 FTL FUT8 FXYD6 GAB2 GABARAPL1 GABARAPL2 GABBR2 GABRA1 GABRA5 GABRB3 GABRG1 GABRG3 GALNTL6 GAPDH GAREM1 GARNL3 GASK1B GCNT4 GDI1 GLDC GLDN GLIS3 GLRA3 GLRB GNAL GNAS GNG2 GOLGA8B GOLIM4 GPC6 GPR158 GPR161 GPR83 GPRIN3 GPX4 GREB1L GREM2 GRIA1 GRIA2 GRIA3 GRIA4 GRID1 GRID2 GRIK2 GRIK4 GRIN1 GRIN2A GRIN2B GRINA GRIP1 GRK2 GRM3 GRM4 GRM7 GRM8 GULP1 GYG2 H1-0 H1-10 H2AZ2 H3-3A HABP4 HAPLN4 HDAC9 HEXIM1 HNRNPH2 HNRNPK HOPX HPCA HPCAL1 HRH2 HS3ST2 HS3ST3B1 HS3ST4 HS6ST3 HSP90AB1 HTR2A HTR4 HUNK IDS IGDCC3 IGSF11 IL1RAP IL1RAPL1 IL1RAPL2 INSYN2B IPO5 IRAG2 IRS2 ITGA4 ITGA9 ITPK1 ITPKA JAG1 JUN JUND KAZN KBTBD12 KBTBD6 KCNB2 KCNH1 KCNH5 KCNIP2 KCNK13 KCNK2 KCNMB2 KCNN2 KCNN3 KCNQ3 KCTD1 KCTD16 KHDRBS3 KIAA0319 KIF13A KIF16B KIRREL3 KLHL32 KLHL5 L3MBTL4 LAMB1 LAMP5 LANCL3 LDLRAD4 LIN7C LMF1 LRATD1 LRP1B LRRC2 LRRC8B LRRK1 LRRN3 LRRTM4 LSAMP LUC7L2 LY6E LY6H LYPD6B LZTS1 MAML2 MAN1C1 MAN2A1 MAP3K5 MAPK1 MAPK3 MAPK4 MARCKS MBOAT2 MCHR2 MDGA2 MED12L MEGF10 MEIS2 MERTK MGLL MLF2 MLIP MOB1B MORF4L1 MRAP2 MROH7 MTPN MYO1B MYRIP NAP1L2 NAP1L3 NAV2 NCALD NCDN NCK2 NDST3 NEBL NECTIN3 NEDD4L NEDD9 NEK10 NEK11 NEUROD1 NEUROD2 NFIB NGRN NIN NKAIN2 NKAIN3 NLK NMNAT3 NPTX1 NR3C2 NRG1 NRGN NRSN1 NRXN3 NTM NTN4 NTRK3 NUCKS1 NUP93 OAZ1 OCA2 OLFM1 OPCML OPRM1 OTOGL OTUD7A P2RY14 PAK1 PALMD PAPSS2 PCBP1 PCBP3 PCDH11X PCDH11Y PCDH8 PCLO PCSK1N PCSK6 PDE10A PDE3B PDE4A PDE4B PDE7B PDE8B PDGFD PDXP PDZD2 PDZRN4 PEA15 PEBP1 PEG3 PELI2 PGAM1 PGRMC1 PHACTR3 PHLDB2 PHYHIP PID1 PIP5K1B PKD2L1 PKM PKNOX2 PLA2G4A PLCB1 PLCH1 PLCXD2 PLCXD3 PLEKHA2 PLEKHA5 PLEKHG1 PLOD2 PNMA1 PNMA2 PNMA8A PNMA8B POU6F2 PPDPF PPIA PPP2R1A PPP2R2B PPP4R4 PRAG1 PRKAR1A PRKCA PRKG2 PRMT8 PRNP PRR16 PRRT1 PRRT2 PRXL2A PSAP PTCHD4 PTK2B PTK7 PTMA PTMS PTPN13 PTPRD PTPRG PTPRN2 PTPRO PTPRT RAB3A RAB6B RAC1 RANBP17 RAPGEF4 RAPGEF5 RARB RASD1 RASGRF2 RASSF4 RCAN2 RCN1 RCOR1 RCSD1 REDIC1 RETREG1 RFX2 RFX3 RGL1 RGS6 RGS7 RHBDD2 RIC3 RIMS1 RIN3 RNF208 ROBO1 RORA RORB ROS1 RTL8C RUNDC3A RUNX2 RXFP1 SAMD4A SAMD5 SATB1 SEC14L1 SEMA3C SERINC1 SERINC5 SERPINE2 SGCD SGCG SH3RF2 SHROOM3 SIPA1L1 SLC12A2 SLC12A8 SLC17A7 SLC22A10 SLC22A17 SLC24A2 SLC24A4 SLC25A12 SLC25A22 SLC35F1 SLC38A2 SLC44A5 SLC4A4 SLC8A3 SLIT1 SLIT2 SMAD3 SNCB SNN SNTB2 SNTG1 SORBS1 SORCS2 SOWAHA SPAG16 SPECC1 SPHKAP SPOCK1 SPOCK3 SPON2 SRPK1 ST3GAL6 ST6GAL1 ST6GAL2 ST6GALNAC3 ST6GALNAC5 ST8SIA1 STAT4 STMN3 STXBP5L STXBP6 STYK1 SULF2 SUMO2 SUMO3 SVOP SYN1 SYN3 SYNGR3 SYNPO SYT10 TAFA1 TAGLN3 TANC2 TBL1X TCF4 TDO2 TEK TESPA1 TGFBR1 THSD7A THY1 TLE5 TLK1 TLL1 TLN2 TMEM108 TMEM117 TMEM132B TMEM132D TMEM178B TMEM59L TMEM65 TMOD1 TMSB4X TMTC2 TNIK TOLLIP TOMM20 TOX TPD52L1 TRAPPC9 TRERF1 TRHDE TRIM22 TRIM36 TRIM54 TRMT9B TRPM3 TSHZ2 TSHZ3 TSPAN9 TSPYL1 TSPYL4 TTC39C TTC6 TUBA1B TUBB4A TWIST2 UBQLN2 UNC13A UNC5D USP22 USP25 UST VAMP2 VIPR2 VSNL1 VSTM2A VWA3A VWC2 VWC2L WBP2 WDR82 WLS XKR6 YPEL3 YWHAB YWHAG YWHAH ZDHHC11B ZMAT4 ZNF184 ZNF516 ZNF804A ZSWIM6
